Paper: PMC4451417
Gene lists read by software from the paper's tables and supplementary files (Rummagene). Names were converted to human gene symbols, whatever the organism studied; row order is not kept.

Column: fchem-03-00035.nxml--Response_to_ionizing_radiation
Caption: stress occurring in the cell through the type of DDR response initiated. In Table **2**  Genes most commonly used in bibliography in order to identify exposure to ionizing radiation, occurrence of oxidative stress and DNA replication processgeneATRCHEK1ATMCLSPNATRIPRPA1RPA2H2AFXSMARCAL1BLMRAD17WRNCDC25ARAD9AFANCMNBN
Genes (19): ABRAXAS1, AEN, BABAM1, BABAM2, BRCC3, BRSK1, C10orf90, EYA1, EYA3, INIP, INTS3, NABP1, NABP2, PAXIP1, RFWD3, RNF168, RNF8, UIMC1, USP28

Column: fchem-03-00035.nxml--Oxidative_stress
Genes (21): ATM, ATR, BRCA1, CHEK1, CHEK2, DDB1, DDB2, ERCC6, H2AX, MDC1, MRE11, NBN, PCNA, POLH, PRKDC, RAD50, RAD51, TP53, XPA, XPC, XRCC1

Column: fchem-03-00035.nxml--Unnamed_3
Genes (21): APEX1, CDC25A, CUL4A, DCLRE1C, ERCC2, ERCC3, ERCC4, ERCC5, ERCC8, OGG1, PARP1, RAD18, RAD52, RPA1, RPA2, TP53BP1, UIMC1, XRCC3, XRCC4, XRCC5, XRCC6

Column: fchem-03-00035.nxml--Unnamed_5
Genes (20): ABL1, ATRIP, BARD1, BRCA2, CDC25C, CDKN1A, ERCC1, FANCD2, KAT5, LIG4, MDM2, NHEJ1, NTHL1, PNKP, POLD1, PPM1D, RAD51B, RAD9A, RNF8, XRCC2

Column: fchem-03-00035.nxml--Unnamed_7
Genes (18): APEX1, ATM, CAT, ERCC2, ERCC6, GPX1, GSTM1, GSTT1, MUTYH, NEIL1, NFE2L2, NUDT1, OGG1, PARP1, SOD2, TP53, WRN, XRCC1

Column: fchem-03-00035.nxml--Unnamed_9; DataSheet1.DOCX-1-SI_Table_1d_1; DataSheet1.DOCX-1-SI_Table_1e_1
Genes (16): ATM, ATR, ATRIP, BLM, CDC25A, CHEK1, CLSPN, FANCM, H2AX, NBN, RAD17, RAD9A, RPA1, RPA2, SMARCAL1, WRN

Column: DataSheet1.DOCX-0-SI_Table_1a_1; DataSheet1.DOCX-0-SI_Table_1b_1
Caption: Click here for additional data file
Genes (11): ATM, ATR, ATRIP, BLM, CHEK1, FANCM, H2AX, RAD17, RPA1, RPA2, WRN

Column: DataSheet1.DOCX-0-SI_Table_1c_1
Caption: Click here for additional data file
Genes (15): ATM, ATR, ATRIP, BLM, CDC25A, CHEK1, CLSPN, H2AX, NBN, RAD17, RAD9A, RPA1, RPA2, SMARCAL1, WRN
